Paper: PMC2847352
Gene lists read by software from the paper's tables and supplementary files (Rummagene). Names were converted to human gene symbols, whatever the organism studied; row order is not kept.

Column: v1.xml-Table_3-Unnamed_0
Genes (21): FGF18, RECQL, CD40, IGF1, MARK2, PTPRH, UBE4B, TUSC3, RCC1, POSTN, TRIM17, PEG3, PDE3A, UQCRH, MMP26, PTGER3, EWSR1, DIABLO, PPFIA1, RECK, CDC42BPA

Column: v1.xml-Table_4-Gene_symbol
Genes (41): ZNF205, ZNF692, DIABLO, TMEM183A, ENSA, SMYD2, RAB4A, TPSB2, LGTN, CUL3, PMF1, SLC39A1, ADAM15, SEMA6C, RNPEP, CD1D, SLC50A1, VAMP4, SETD1B, MAPK8IP3, H2AC25, GJC2, TGFB2, TRIM17, CEMP1, LGALS8, CDC42BPA, EIF2B1, DCAF8, SETDB1, AGFG1, CCDC92, TMEM63A, PBX1, SMG5, PCNX2, PPP2R5A, RNF187, KCNK1, QSOX1, DPM3
